Paper: PMC3692593
Source: Rummagene, which extracts columns of genes from supplementary tables. Genes are given as human symbols even where the study used another organism, and not in the table's order.

Column: nihms451459.nxml--Position_Mb
Caption: reside in multiple genes within each of the 5 regions, including on chromosome 18 (**Table 4**)  Genes by chromosomal region that associate with uT2D and AOD in bivariate analysis, as identified through FDR < 0.05 for SNPs within the genes69ARHGAP25TACR1CTNNA2100TMEM182ACOXLTTLPOLR1BIL36BDPP1051AUTS2WBSCR17CALN1CLDN4WBSCR28HIP1PIONMAGI228MTUS235LIPGNEDD4LCCBE1CCDC102B
Genes (22): ACOXL ARHGAP25 AUTS2 CALN1 CCBE1 CCDC102B CLDN4 CTNNA2 DPP10 GALNT17 GSAP HIP1 IL36B LIPG MAGI2 MTUS2 NEDD4L POLR1B TACR1 TMEM182 TMEM270 TTL
